Paper: PMC9734233
Gene lists read by software from the paper's tables and supplementary files (Rummagene). Names were converted to human gene symbols, whatever the organism studied; row order is not kept.

Column: 428_2022_3380_MOESM1_ESM.docx-0-Unnamed_0
Caption: renal cell tumor, chromophobe renal cell carcinoma, and oncocytoma are detailed in supplementary Table **1**  Supplementary file1 (DOCX 17 KB)
Genes (7): AMACR, ANPEP, CA9, GATA3, KRT7, MME, S100A1
